Paper: PMC11782658
Source: Rummagene, which extracts columns of genes from supplementary tables. Genes are given as human symbols even where the study used another organism, and not in the table's order.

Column: 41467_2025_56492_MOESM3_ESM.xlsx-Supplementary_Data_1_sheet_2-Unnamed_3; 41467_2025_56492_MOESM3_ESM.xlsx-Supplementary_Data_1_sheet_3-Supplementary_Data_1_sheet_3
Genes (5): DLAT, HEMK2, PDHA1, PDHB, PDHX

Column: 41467_2025_56492_MOESM8_ESM.xlsx-Supplementary_Fig_2c-Unnamed_1
Genes (23): HEMK2, MT-ATP6, MT-ATP8, MT-CO1, MT-CO2, MT-CO3, MT-CYB, MT-ND1, MT-ND2, MT-ND3, MT-ND4, MT-ND4L, MT-ND5, MT-ND6, MTERF1, MTERF2, MTERF3, MTERF4, MTPAP, NRF1, POLG, POLRMT, TFAM
